Paper: PMC11722580
Source: Rummagene, which extracts columns of genes from supplementary tables. Genes are given as human symbols even where the study used another organism, and not in the table's order.

Column: main.nxml-Table_2-Gene
Genes (7): AHNAK, KDR, MMP3, MMP9, S100A4, TIMP3, VCP
